Gene lists read by software from the paper's tables and supplementary files (Rummagene). Names were converted to human gene symbols, whatever the organism studied; row order is not kept.

Genes (5): ASXL1, TET2, CUX1, RUNX1, DNMT3A
Column: mmc1.pdf-1-Gene; mmc2.pdf-33-Gene

Genes (11): TP53, ATM, NCOR1, CDK12, BRCA2, SPOP, FOXA1, NCOR2, SPEN, PTEN, PALB2
Column: mmc1.pdf-2-Gene; mmc2.pdf-34-Gene

Paper: PMC11970390
